Paper: PMC12540297
Gene lists read by software from the paper's tables and supplementary files (Rummagene). Names were converted to human gene symbols, whatever the organism studied; row order is not kept.

Column: mmc1.docx-0-ABCA1
Genes (172): ABCC9 ABCG5 ABCG8 ACADVL ACTA2 ACTC1 ACTN2 ACVRL1 ADAMTS2 AGK AGL ALPK3 ANK2 ANKRD1 APOA1 APOA5 APOB APOE AQP1 ATP13A3 BAG3 BMPR2 CACNA1C CACNA1D CACNB2 CALM1 CALM2 CALM3 CASQ2 CAV1 CAV3 CDH2 COL3A1 COL5A1 COL5A2 CPT2 CRYAB CSRP3 CTNNA3 DCHS1 DES DMD DPP6 DSC2 DSG2 DSP EFEMP2 EIF2AK4 ELN EMD ENG EYA4 FBN1 FBN2 FGA FHL1 FLNA FLNC FOXC1 FOXE3 FOXH1 FTH1 GAA GATA4 GATA5 GATA6 GATD1 GDF1 GDF2 GJA1 GJA5 GLA GPD1L GSN HAMP HCN4 HFE HJV ILK JAG1 JPH2 JUP KCNA5 KCND3 KCNE1 KCNE2 KCNH2 KCNJ2 KCNJ8 KCNK3 KCNQ1 LAMP2 LDB3 LDLR LDLRAP1 LIPA LMNA LOX LPL LYZ MYBPC3 MYH11 MYH6 MYH7 MYL2 MYL3 MYLK MYPN NEXN NKX2-5 NOTCH1 NR2F2 OBSCN PCSK9 PKP2 PLEC PLN PRDM16 PRKAG2 PRKD1 PRKG1 PTPN11 RANGRF RBM20 ROBO4 RYR2 SCN10A SCN1B SCN2B SCN3B SCN4B SCN5A SGCD SKI SLC22A5 SLC2A10 SLC40A1 SLC4A3 SMAD2 SMAD3 SMAD4 SMAD9 SNTA1 SOX17 SYNE1 SYNE2 TAB2 TBX1 TBX20 TBX4 TBX5 TCAP TECRL TFAP2B TFR2 TGFB2 TGFB3 TGFBR1 TGFBR2 TJP1 TLL1 TMEM43 TNNC1 TNNI3 TNNT2 TP63 TPM1 TRDN TRPM4 TTN TTR VCL
